Gene lists read by software from the paper's tables and supplementary files (Rummagene). Names were converted to human gene symbols, whatever the organism studied; row order is not kept.

Genes (10): SATB2 MAP4K3 JAG1 SLC1A2 SEMA4C NEUROG2 NOTCH1 PAFAH1B1 GAS7 SYT1
Column: ANA-83-623-s001.docx-1-Predicted_mRNA_target
Caption: Supporting Information  Click here for additional data file

Genes (15): C4A POLR3H CD82 NUCLEOLIN BBS9 POLR3F PLAC8 C5 TBL1XR1 CKLF POLR3G C9 C3 C2 C7
Column: ANA-83-623.nxml--ID
Caption: (TSC; n = 3). After surgery, FCD type II and TSC were confirmed by **2**  Clinical Characteristics of Individuals from Whom Control Samples Were ObtainedC1C2C3C4C5C7C9C12C14C15C16C18C19C20C21C22C23C24C25C26C27C28C29C30C31C32C33C34

Paper: PMC5901021
